Paper: PMC11171131
Gene lists read by software from the paper's tables and supplementary files (Rummagene). Names were converted to human gene symbols, whatever the organism studied; row order is not kept.

Column: fvets-11-1398728.nxml-Table_1-Gene
Genes (8): BDNF, CYP11A1, GATA4, GATA6, PTEN, SCAP, SMAD2, STAR

Column: Table_1.XLSX-FIG1D-Unnamed_0
Genes (5): BDNF, GATA4, GATA6, SCAP, SMAD2
